Paper: PMC13632510
Source: Rummagene, which extracts columns of genes from supplementary tables. Genes are given as human symbols even where the study used another organism, and not in the table's order.

Column: mmc1.docx-0-Gene
Genes (28): ABCC4 ABCG2 ACTB AFP ALB CES1 CYP1A2 CYP2E1 CYP3A4 CYP3A5 CYP3A7 DLK1 FMO1 FMO3 GSTA1 GSTP1 KRT19 NR1I2 POU5F1 SERPINA1 SLC10A1 SLCO1B1 SLCO1B3 SULT1E1 SULT2A1 UGT1A1 UGT2B10 UGT2B7

Column: mmc1.docx-0-Symbol
Genes (33): ABCB1 ABCC4 ABCG2 ACTB AFP ALB CES1 CYP1A2 CYP2E1 CYP3A4 CYP3A5 CYP3A7 DLK1 FMO1 FMO3 GSTA1 GSTP1 HNF4A KRT19 NR1I2 NR1I3 NR3C1 POU5F1 SERPINA1 SLC10A1 SLC22A1 SLCO1B1 SLCO1B3 SULT1E1 SULT2A1 UGT1A1 UGT2B10 UGT2B7
